Paper: PMC3325211
Source: Rummagene, which extracts columns of genes from supplementary tables. Genes are given as human symbols even where the study used another organism, and not in the table's order.

Column: pgen.1002653.s009.xls-Tabelle1-Unnamed_3
Caption: KIT, MITF, and PAX3 genes as well as exon 2 of the EDNRB gene (**Table S4**)  Primer sequences.(XLS)  Click here for additional data file
Genes (8): EDNRB, KIT, MITF, MLPH, PAX3, PMEL, SLC36A1, SLC45A2
